Source: Rummagene, which extracts columns of genes from supplementary tables. Genes are given as human symbols even where the study used another organism, and not in the table's order.

Genes (19): PDCD2, MERTK, RHO, RB1, OFD1, NRL, GUCA1B, FAM161A, TULP1, RP1, CERKL, RP9, CNGA1, RPGR, EYS, PRPF3, RGR, STMN4, SAG
Column: veaa070.nxml--Country_of_origin

Paper: PMC7673075
